Gene lists read by software from the paper's tables and supplementary files (Rummagene). Names were converted to human gene symbols, whatever the organism studied; row order is not kept.

Genes (53): EPHA4 KDR ROS1 PDGFRB RYK MERTK PTK7 FGFR2 IGF1R EPHA6 KIT ERBB4 TIE1 CSF1R EPHB4 FLT1 RET ERBB2 MET EPHB3 ROR2 EPHA8 LMTK1 LMTK3 INSR EPHB6 EPHA7 DDR1 LTK TEK NTRK1 ERBB3 NTRK2 EGFR EPHB2 EPHA5 ROR1 FGFR3 FGFR4 ALK EPHA2 MST1R FLT4 AXL EPHA1 INSRR DDR2 TYRO3 EPHB1 EPHA3 PDGFRA NTRK3 FGFR1
Column: 18_2022_4546_MOESM1_ESM.xlsx-WT_SV_TPM_FeatureCount-Symbol
Caption: Supplementary file1 (XLSX 13 KB)

Paper: PMC9470706
